Paper: PMC7772713
Gene lists read by software from the paper's tables and supplementary files (Rummagene). Names were converted to human gene symbols, whatever the organism studied; row order is not kept.

Column: main.nxml--Genes
Caption: using SYBR Green I labeling (Roche, Basel, Switzerland). The primer sets are listed in **Table 1**  The primers used in this studyGAPDHPPARGNorFASADPNFABP4LPLFFAR2FFAR3ACC1SREBP-1c
Genes (6): FABP4, FFAR2, FFAR3, GAPDH, LPL, PPARG
